Paper: PMC3212519
Gene lists read by software from the paper's tables and supplementary files (Rummagene). Names were converted to human gene symbols, whatever the organism studied; row order is not kept.

Column: pone.0026952.s002.xls-Part1-Supplementary_on-line_table_1_Part_1_List_of_the_genes_noted_on_GO_biological_process_differentially_expressed_in_DMD_and_AGING_patients
Caption: **Table S1**  Genes differentially expressed in DMD and AGING patients. Part 1: List of all the genes noted on GO biological process and differentially expressed in DMD and AGING patients. Part2: List of the Immune/Defense/Inflammation related genes differentially expressed in DMD and AGING patients.(XLS)  Click here for additional data file
Genes (508): AAMP ABCC6 ABO ADAM17 ADAM21 ADAMTS13 ADAMTS5 ADCY3 ADCY6 ADCY9 ADCYAP1 ADORA2A ADORA2B ADRM1 AEBP1 AGAP1 AGER AIF1 AIFM1 AIPL1 AIRE ANGPTL2 ANP32A ANXA11 ANXA13 APOE APOL3 ARHGAP35 ARHGEF1 ARHGEF28 ARHGEF3 ARNT ARPC1B ASIC1 ASIC3 ATP2B1 ATP2B2 ATP2B3 ATP5F1D ATP6V1D ATRN B2M BACE2 BAP1 BATF3 BAX BCL2 BDKRB2 BMX BRCA1 BRCA2 BRF1 BRPF1 BTK BZW2 C1QB C6 C8A CACNA1D CACNB2 CACNB3 CACNG4 CACNG7 CACNG8 CALCA CALM3 CAPZA1 CASP3 CCL13 CCL18 CCL25 CCL8 CCN1 CCN5 CCNA1 CCNG1 CCR5 CCR9 CD226 CD34 CD40 CD44 CD9 CDC42 CDH1 CDH16 CDH19 CDH2 CDH23 CDH4 CDH8 CDH9 CDK5RAP2 CDKN1C CETN2 CFD CHAF1B CLCN1 CLCN2 CLCN4 CLEC11A CLEC2B CLIC5 CLSTN1 CNN1 COL4A6 COL6A2 COL6A3 CPA2 CPZ CRH CSF1R CSK CSNK2A2 CTNNA1 CTSA CTSC CTSD CTSS CX3CR1 CXCL12 CXCL8 CYP17A1 CYP46A1 DAD1 DAG1 DARS1 DCDC2 DCTN3 DGKQ DIRAS3 DLL3 DMP1 DMPK DPF2 DPP4 DPT DSC2 DUSP22 DYNLL1 EBP ECE1 EDF1 EDNRA EEF2K EFEMP1 EIF3B EIF3D EIF3L EIF4EBP1 EIF4G1 EIF5 ELF2 ELF4 ELOA2 ELOB EMD EMP3 ENG EPHB4 ERF ESS2 ETS1 ETV7 EVC EVI5 F3 FAP FARSA FAU FBLN5 FBN1 FBXO2 FCN1 FGF3 FGF5 FHL3 FKBP1B FKBP8 FN1 FRZB FTSJ1 GABBR2 GABRR2 GCN1 GNB1 GOLGA3 GP1BA GPC1 GPI GPX4 GRB2 GSTM3 GTF2A1 GYPC HBEGF HCN2 HCN4 HDAC11 HDAC2 HDAC3 HGFAC HIF3A HIVEP2 HLA-G HMGB1 HOXB8 HOXD13 HRH2 HTRA1 IARS1 ID1 IFI30 IFI6 IFIT1 IFIT3 IFNG IL11 IL16 IL17A IL19 IL1R1 IL21R IL24 IL4R IL6ST ILF3 ILK IRF1 ITGA3 ITGA5 ITGA7 ITGA9 ITGB4 ITGB5 ITGB8 ITPR2 ITPR3 KCNA3 KCNC4 KCND2 KCND3 KCNF1 KCNG1 KCNG2 KCNH4 KCNIP1 KCNIP2 KCNIP3 KCNJ11 KCNJ14 KCNJ3 KCNJ5 KCNJ9 KCNK1 KCNK13 KCNK3 KCNK5 KCNMB3 KCNN1 KCNV1 KLF13 KLF5 KLK14 KLKB1 KMT2C LAMA1 LAMA3 LAMA5 LAMB1 LAP3 LCN1 LITAF LMNA LONP1 LSP1 LTB4R LTBP4 LUM LZTS1 MAFK MAPK11 MAPK8 MBP MCAM MCF2L MCM2 MID1 MINK1 MIP MITF MKNK1 MLNR MMP2 MMP20 MMP23B MMP3 MMP7 MMRN1 MNX1 MPST MSH5 MXD4 MYF6 MYH3 MYL6 MYO15A MYOF MYOM2 NCR1 NFAT5 NFATC2 NFE2L1 NFIC NFIL3 NFYB NHERF2 NHERF4 NID1 NID2 NKX2-1 NRCAM NSD2 NUMBL OPRK1 ORM1 OTX2 PAGE1 PCDH12 PCDHB14 PCDHGA8 PCOLCE PDC PDCL3 PDE6G PDK1 PES1 PGF PHF10 PHF12 PHF7 PHKA1 PICK1 PIGF PIK3C2A PIK3C2B PIK3R2 PKD1 PKD2L2 PLA2G7 PLCB1 PLCD1 PLCG1 PLCL1 PLD2 PLN PLXNB3 PLXNC1 PML POLD2 POLE POLR2I POLR2L POLR3G POU2F1 PPBP PPIA PPP1CC PPP2R5D PPP3CB PRCP PRDX1 PRDX4 PRKAG1 PRKCB PRKCD PRKCG PRKCQ PRKCSH PRM2 PRMT1 PRTN3 PSMA7 PSMB10 PSMB4 PSME1 PTH1R PTPN11 PTPRF PTPRR RAB27A RAB6B RAN RBFOX2 RCAN3 REXO4 RFXAP RGR RGS4 RGS9 RHOA RHOC RHOU RNF128 RNF130 RPL12 RPL26 RPL29 RPL3 RPL8 RPS12 RRAS RXRA RYR2 RYR3 S100A1 S100A11 S100B SCN2A SCN2B SCN8A SCNN1B SCNN1D SCNN1G SEMA3B SEMA3C SEMA4G SEMA6A SEMA6B SH2B3 SHC1 SIRPA SIRT1 SIRT2 SIVA1 SLC12A5 SLC12A7 SLC16A1 SLC1A3 SLC1A4 SLC22A5 SLC22A6 SLC4A3 SLC6A8 SLC8A1 SLC9A6 SMAD1 SMAD2 SMARCB1 SNW1 SNX15 SNX9 SORBS1 SP140 SPOCK1 SPOCK2 SPP1 SRI ST3GAL2 ST3GAL4 STAT6 TAF6L TBX5 TBX6 TCF12 TCF21 TCF4 TF TFRC TGFB2 TIMM10 TIMP1 TIMP2 TINAGL1 TLE5 TNF TNFRSF14 TNFRSF17 TP73 TPRA1 TRAK1 TRPC3 TRPC7 TRPM3 TRPV4 TSC1 TUFT1 TULP4 TYRO3 UBA52 UBE4B UCHL1 ULBP3 USP13 VCAN VDAC1 VEGFA VHL WARS1 WIF1 XBP1 XPNPEP2 YBX1 ZMYND11 ZNF274 ZNF76 ZNF83 ZSCAN16

Column: pone.0026952.s002.xls-Part2-Unnamed_1
Genes (230): ADAM17 ADAMTS5 ADCY3 ADCY6 ADCY9 ADORA2A ADORA2B AGAP1 AGER AIF1 AIPL1 AIRE ANGPTL2 ANP32A ANXA11 APOL3 ARHGEF3 ASIC1 ATP2B1 ATP2B2 ATRN B2M BATF3 BCL2 BDKRB2 BRCA2 BTK BZW2 C1QB C6 C8A CACNB2 CACNB3 CALCA CASP3 CCL13 CCL18 CCL25 CCL8 CCN5 CCNA1 CCR5 CCR9 CD226 CD34 CD40 CD44 CDC42 CDH1 CDH4 CDKN1C CFD CLEC2B COL6A3 CRH CSF1R CSK CSNK2A2 CTNNA1 CTSC CTSD CTSS CX3CR1 CXCL12 CXCL8 DAD1 DAG1 DCDC2 DMPK DPF2 DPP4 DPT DSC2 DUSP22 EDNRA EEF2K EFEMP1 EIF3B ELF2 ELOA2 EMP3 ENG ERF ETS1 F3 FAP FARSA FBLN5 FBN1 FCN1 FKBP1B FN1 FRZB GCN1 GNB1 GOLGA3 GP1BA GPC1 GPI GRB2 GYPC HBEGF HIVEP2 HLA-G HRH2 HTRA1 IARS1 IFI30 IFI6 IFIT1 IFIT3 IFNG IL11 IL16 IL17A IL19 IL1R1 IL21R IL24 IL4R IL6ST ILF3 IRF1 ITGA3 ITGA5 ITGA9 ITGB5 ITGB8 KCNIP2 KCNIP3 KLF5 KLKB1 KMT2C LAMA3 LCN1 LITAF LMNA LONP1 LSP1 LTB4R LTBP4 LUM MAFK MAPK11 MAPK8 MBP MCAM MCF2L MMP2 MMP3 MNX1 MXD4 MYH3 MYOF MYOM2 NCR1 NFAT5 NFE2L1 NFIC NFIL3 OPRK1 ORM1 PAGE1 PCDHGA8 PCOLCE PIGF PIK3R2 PLA2G7 PLCB1 PLCG1 PML POLR2I POU2F1 PPBP PPIA PPP2R5D PPP3CB PRCP PRKCB PRKCD PRKCQ PRMT1 PSMB10 PSMB4 PSME1 PTPN11 PTPRF RAB27A RAB6B RAN RHOA RHOC RPL12 RPL26 RPL3 S100A11 S100B SCN2B SEMA3C SEMA6A SHC1 SIRPA SIRT1 SIVA1 SLC12A7 SLC16A1 SLC8A1 SMAD1 SP140 SPP1 ST3GAL2 STAT6 TBX5 TCF12 TCF4 TGFB2 TIMM10 TNF TNFRSF14 TNFRSF17 TP73 TPRA1 TRPM3 TYRO3 ULBP3 VCAN VEGFA WARS1 XBP1 ZNF274
